Source: Rummagene, which extracts columns of genes from supplementary tables. Genes are given as human symbols even where the study used another organism, and not in the table's order.

Genes (9): P2RX3, P2RY1, P2RX7, P2RX1, P2RY6, P2RX4, P2RY2, P2RY12, P2RX5
Column: molecules-30-03056.nxml-Table_1-Receptor

Paper: PMC12348361
